Source: Rummagene, which extracts columns of genes from supplementary tables. Genes are given as human symbols even where the study used another organism, and not in the table's order.

Genes (7): ITGAV, ITGA5, ITGA4, ITGB7, ITGB2, ITGAM, ITGB1
Column: v1.xml-Table_1-Symbol; v1.xml-Table_2-Symbol

Paper: PMC9121623
